Paper: PMC9709072
Gene lists read by software from the paper's tables and supplementary files (Rummagene). Names were converted to human gene symbols, whatever the organism studied; row order is not kept.

Column: 41398_2022_2250_MOESM4_ESM.xlsx-S_Table_2-Table_S2
Caption: (n = 26,588) with individuals of European ancestry, as determined by PCA analysis (Table **S1**)  Supplementary Tables
Genes (351): ABI1, ABITRAM, ACAP3, ADCY10, ADGRL1, ADGRL3, ALKBH1, ALS2, AMFR, ANG, ANOS1, APBB1, APBB2, ARHGAP35, ARHGAP4, ARPC5, ARTN, ARX, ASCL1, ASPM, ASTN1, ATOH1, AUTS2, AXL, B3GNT2, BARHL1, BARHL2, BASP1, BAX, BBS4, BDNF, BMP7, BOC, CALM3, CBL, CCDC120, CCK, CCKAR, CCR4, CDH4, CDK5, CDK5R1, CDK5R2, CDKL5, CELSR1, CELSR3, CHL1, CIB1, CNR1, CNTN4, CPEB4, CRK, CRKL, CRMP1, CRPPA, CRTAC1, CSF1R, CTNNB1, CTNND1, CTSZ, CXADR, CXCL12, CXCR4, CYTH2, DAB1, DBN1, DCC, DCDC2, DCLK1, DCTN2, DCX, DDIT4, DICER1, DISC1, DLG3, DNAAF4, DNER, DOCK7, DOK1, DOK2, DOK4, DOK5, DOK6, DPYSL2, DPYSL3, DPYSL5, DRAXIN, DRGX, DSCAM, DTNBP1, DVL1, ELP3, ENAH, EPHA5, EPHA8, EPHB1, EPHB2, EPHB3, EPS8, ERC2, ETV1, EVL, EXOC3, EXOC6, EXOC8, EXT1, EZR, FBXO45, FEZ1, FEZ2, FEZF1, FEZF2, FGF13, FGFR1, FLRT2, FLRT3, FMR1, FOXD1, FRMD7, FRS2, FSCN1, FYN, FZD3, GAB1, GAB2, GAS6, GATA2, GATA3, GBX2, GDF7, GDNF, GDPD5, GFRA1, GFRA2, GFRA3, GFRA4, GJA1, GLI2, GLI3, GPC1, GPM6A, GPRIN1, GRB10, GRB2, GRB7, HNRNPR, IGF2BP1, IGHMBP2, INPP5J, IQGAP1, IRS2, ITGA3, ITGA4, KATNB1, KIAA0319, KIF20B, KIF21B, KIRREL3, KLC1, KLF7, L1CAM, LAMA2, LAMB2, LGI1, LHX2, LMTK2, LMX1A, LRIG2, LRP12, LRRK2, LRRTM1, LYPLA2, MAP1B, MAP3K12, MAPK1, MAPK3, MAPK7, MAPK8IP3, MAPT, MARK1, MARK2, MATN2, MDGA1, MEF2C, MYH10, MYH14, MYO5A, MYOT, NCAM1, NDE1, NDEL1, NDN, NDNF, NDRG2, NECTIN1, NEFL, NEO1, NEUROD4, NFASC, NGEF, NIBAN2, NKX2-1, NKX6-1, NR2F2, NR4A2, NR4A3, NRCAM, NRP1, NRP2, NRSN1, NRTN, NRXN1, NRXN3, NTN1, NTN3, NTN4, NTRK1, NTRK2, NTRK3, OPHN1, OR10A4, ORAI2, OTX2, PAFAH1B1, PALLD, PAX6, PCDH9, PCDHGB1, PCM1, PDLIM7, PEX13, PEX7, PHOX2B, PIK3CA, PIK3CB, PIK3CD, PIK3R1, PINK1, PLA2G10, PLCG1, POMGNT2, POMK, POU4F2, PREX1, PRKCA, PRKCQ, PRKG1, PSEN1, PSPN, PTBP2, PTK2, PTK2B, PTPN11, PTPRA, PTPRO, RAC1, RAC3, RANBP9, RAP1GAP, RAPGEF2, RASGRF1, REG1A, RELN, RET, ROBO1, ROBO2, ROBO3, RPS6KA5, RUFY3, RYK, SATB2, SCN1B, SEMA3A, SEMA3B, SEMA3C, SEMA3F, SEMA4F, SEMA6A, SEMA6C, SETX, SH3KBP1, SH3RF1, SHANK2, SHANK3, SHC1, SHC3, SHH, SHTN1, SIAH1, SIGMAR1, SIRT2, SLIT1, SLIT2, SLIT3, SMAD4, SNAP25, SNCA, SOS1, SOX1, SPOCK1, SPTA1, SPTAN1, SPTB, SPTBN1, SPTBN2, SPTBN4, SPTBN5, SRC, SRF, SSH1, STMN2, STMN3, STMN4, STX3, SYAP1, TBX20, TENM2, THY1, TIAM2, TIMP2, TLX3, TMOD2, TNR, TOP2B, TOR1A, TRIM46, TRPC5, TRPV4, TSC1, TSHZ3, TUBB2B, TUBB3, TWF2, TWIST1, UNC5A, UNC5C, UNC5D, UNK, USP33, USP9X, UTRN, VASP, VAX1, VLDLR, WHRN, WNT3, WNT3A, WNT5A, YWHAE, ZNF804A, ZPR1

Column: 41398_2022_2250_MOESM4_ESM.xlsx-S_Table_3-Table_S3
Caption: (n = 26,588) with individuals of European ancestry, as determined by PCA analysis (Table **S1**)  Supplementary Tables
Genes (984): ABAT, ABCA10, ABCA13, ABCA7, ACE, ACHE, ACTN4, ACY1, ADA, ADAMTS18, ADARB1, ADCY3, ADCY5, ADK, ADNP, ADORA2A, ADORA3, ADRB2, ADSL, AFF2, AFF4, AGAP1, AGAP2, AGBL4, AGMO, AGTR2, AHDC1, AHI1, AKAP9, ALDH1A3, ALDH5A1, ALG6, ALOX5AP, AMBRA1, AMPD1, AMT, ANK2, ANK3, ANKRD11, ANKS1B, ANXA1, AP1S2, APBA2, APC, APH1A, APP, AR, ARHGAP11B, ARHGAP15, ARHGAP24, ARHGAP32, ARHGAP33, ARHGEF9, ARID1B, ARNT2, ARX, ASH1L, ASMT, ASPM, ASS1, ASTN2, ASXL3, ATG7, ATP10A, ATP1A3, ATP2B2, ATP6V0A2, ATP8A1, ATRNL1, ATRX, ATXN7, AUTS2, AVP, AVPR1A, AVPR1B, AZGP1, BAIAP2, BAZ2B, BBS4, BCAS1, BCKDK, BCL11A, BCL2, BDNF, BICDL1, BIN1, BIRC6, BRAF, BRCA2, BRD4, BRINP1, BST1, BTAF1, C12orf57, C15orf62, C4B, CA6, CACNA1A, CACNA1B, CACNA1C, CACNA1D, CACNA1E, CACNA1F, CACNA1G, CACNA1H, CACNA1I, CACNA2D3, CACNB2, CADM1, CADM2, CADPS2, CAMK2A, CAMK2B, CAMK4, CAMSAP2, CAMTA1, CAPN12, CAPRIN1, CARD11, CASK, CBLN1, CBS, CC2D1A, CCDC88C, CCDC91, CCT4, CD276, CD38, CD44, CD99L2, CDC42BPB, CDH10, CDH11, CDH22, CDH8, CDH9, CDK13, CDKL5, CDKN1B, CECR2, CELF4, CELF6, CEP135, CEP290, CEP41, CGNL1, CHD1, CHD2, CHD5, CHD7, CHD8, CHKB, CHMP1A, CHRM3, CHRNA7, CHRNB3, CHST5, CIB2, CIBAR2, CIC, CIMAP1D, CLASP1, CLN8, CLSTN2, CLSTN3, CLTCL1, CMIP, CNGB3, CNKSR2, CNOT3, CNR1, CNR2, CNTN3, CNTN4, CNTN5, CNTN6, CNTNAP2, CNTNAP3, CNTNAP4, CNTNAP5, COL28A1, COP1, CPT2, CREBBP, CRHR2, CSMD1, CSNK1D, CTCF, CTNNA3, CTNNB1, CTNND2, CTTNBP2, CUL3, CUL7, CUX1, CX3CR1, CXCR3, CYFIP1, CYLC2, CYP11B1, DAB1, DAGLA, DAPK1, DAPP1, DCTN5, DCUN1D1, DCX, DDC, DDX11, DDX3X, DDX53, DEAF1, DENR, DEPDC5, DGKK, DGKZ, DHCR7, DHX30, DIAPH3, DIP2A, DIP2C, DIPK2A, DISC1, DIXDC1, DLG1, DLG4, DLGAP1, DLGAP2, DLGAP3, DLX1, DLX2, DLX6, DMD, DMPK, DMXL2, DNAH10, DNAH17, DNAH3, DNAJC19, DNER, DNM1L, DNMT3A, DOCK1, DOCK10, DOCK4, DOCK8, DOLK, DPP10, DPP4, DPP6, DPYD, DRD1, DRD2, DRD3, DSCAM, DST, DUSP15, DUSP22, DVL1, DVL3, DYDC1, DYDC2, DYNC1H1, DYRK1A, EBF3, EEF1A2, EFR3A, EGR2, EHMT1, EIF3G, EIF4E, EIF4EBP2, ELAVL2, ELAVL3, ELP4, EML1, EMSY, EN2, EP300, EP400, EPC2, EPHA6, EPHB2, EPHB6, EPPK1, EPS8, ERBB4, ERBIN, ERG, ERMN, ESR1, ESR2, ESRRB, ETFB, EXOC3, EXOC5, EXOC6, EXOC6B, EXT1, F13A1, FABP3, FABP5, FABP7, FAM135B, FAM47A, FAN1, FAT1, FBN1, FBXO15, FBXO33, FBXO40, FCRL6, FER, FEZF2, FGA, FGD1, FGFBP3, FHIT, FLT1, FMR1, FOLH1, FOXG1, FOXP1, FOXP2, FRK, FRMPD4, GABRA1, GABRA3, GABRA4, GABRA5, GABRB1, GABRB3, GABRQ, GAD1, GADD45B, GALNT13, GALNT14, GAN, GAP43, GAS2, GATM, GDA, GIGYF1, GIGYF2, GLIS1, GLO1, GLRA2, GNA14, GNAS, GNB1L, GOLM2, GPC4, GPC6, GPD2, GPHN, GPR139, GPR37, GPR85, GPX1, GRIA1, GRID1, GRID2, GRID2IP, GRIK2, GRIK3, GRIK4, GRIK5, GRIN1, GRIN2A, GRIN2B, GRIP1, GRM1, GRM4, GRM5, GRM7, GRM8, GRPR, GSK3B, GSN, GSTM1, GTF2I, GUCY1A2, HCFC1, HCN1, HDAC3, HDAC4, HDAC6, HDC, HECTD4, HECW2, HEPACAM, HERC2, HIVEP3, HLA-A, HLA-B, HLA-DRB1, HLA-G, HMGN1, HNRNPH2, HNRNPU, HOMER1, HOXA1, HOXB1, HRAS, HS3ST5, HSD11B1, HTR1B, HTR2A, HTR3A, HTR3C, HTR7, HUWE1, HYDIN, ICA1, IFNG, IFNGR1, IL16, IL17A, IL17RA, IL1R2, IL1RAPL1, IL1RAPL2, IL6, ILF2, IMMP2L, INPP1, INTS6, IQGAP3, IQSEC2, IRF2BPL, ITGA4, ITGB3, ITGB7, ITPR1, JAKMIP1, JARID2, JMJD1C, KANK1, KAT2B, KAT6A, KATNAL1, KATNAL2, KCNB1, KCND2, KCNJ10, KCNJ12, KCNJ15, KCNJ2, KCNK7, KCNMA1, KCNQ2, KCNQ3, KCNT1, KCTD13, KDM4B, KDM5B, KDM5C, KDM6A, KDM6B, KHDRBS2, KHDRBS3, KIAA1586, KIF13B, KIF5C, KIRREL3, KIT, KLC2, KLF16, KMO, KMT2A, KMT2C, KMT2E, KMT5B, KPTN, KRR1, KRT26, LAMA1, LAMB1, LAMC3, LAT, LEP, LILRB2, LIN7B, LMX1B, LPL, LRBA, LRFN2, LRFN5, LRP2, LRP2BP, LRPPRC, LRRC1, LRRC7, LZTR1, LZTS2, MACROD2, MAGED1, MAGEL2, MAL, MAOA, MAOB, MAP2, MAPK1, MAPK12, MAPK3, MAPK8IP2, MARK1, MBD1, MBD3, MBD4, MBD5, MBD6, MBOAT7, MC4R, MCC, MCM4, MCPH1, MDGA2, MECP2, MED12, MED13, MED13L, MEF2C, MEGF10, MEGF11, MET, MFRP, MIB1, MNT, MOCOS, MRTFB, MSANTD2, MSN, MSR1, MTF1, MTHFR, MTOR, MTR, MTX2, MUC12, MUC4, MYH4, MYO16, MYO1A, MYO5A, MYO5C, MYO9B, MYOZ1, MYT1L, NAA15, NAALADL2, NACC1, NAV2, NBEA, NCKAP1, NCKAP5, NCKAP5L, NCOR1, NDUFA5, NEFL, NELL1, NEO1, NEXMIF, NF1, NFIA, NFIX, NINL, NIPA1, NIPA2, NIPBL, NLGN1, NLGN2, NLGN3, NLGN4X, NLGN4Y, NOS1, NOS1AP, NOS2, NPAS2, NR1D1, NR2F1, NR3C2, NRCAM, NRG1, NRP2, NRXN1, NRXN2, NRXN3, NSD1, NSMCE3, NTNG1, NTRK1, NTRK2, NTRK3, NUAK1, NUP133, NXPH1, OCRL, ODAD4, OFD1, OGT, OPHN1, OPRM1, OR1C1, OR2M4, OR2T10, OR52M1, OTX1, OXT, OXTR, P2RX4, P2RX5, P4HA2, PACS1, PAFAH1B1, PAH, PARD3B, PATJ, PAX5, PAX6, PCCA, PCCB, PCDH10, PCDH11X, PCDH15, PCDH19, PCDH8, PCDH9, PCDHA1, PCDHA10, PCDHA11, PCDHA12, PCDHA13, PCDHA2, PCDHA3, PCDHA4, PCDHA5, PCDHA6, PCDHA7, PCDHA8, PCDHA9, PCDHAC1, PCDHAC2, PCDHGA11, PDCD1, PDE1C, PDE4A, PDE4B, PDZD4, PECR, PER1, PER2, PEX7, PGLYRP2, PHB1, PHF2, PHF3, PHF8, PHIP, PHRF1, PIK3CG, PIK3R2, PINX1, PITX1, PLAUR, PLCB1, PLCD1, PLN, PLPPR4, PLXNA3, PLXNA4, PLXNB1, POGZ, POLA2, POMGNT1, POMT1, PON1, POT1, POU3F2, PPFIA1, PPM1D, PPP1R1B, PPP1R3F, PPP2R1B, PPP2R5D, PREX1, PRICKLE1, PRICKLE2, PRKCB, PRKD1, PRKDC, PRKN, PRODH, PRPF39, PRSS38, PRUNE2, PSD3, PSMD10, PSMD12, PTBP2, PTCHD1, PTEN, PTGER3, PTGS2, PTK7, PTPN11, PTPRB, PTPRC, PTPRT, PVALB, PXDN, PYHIN1, QRICH1, RAB11FIP5, RAB19, RAB2A, RAB39B, RAB43, RAC1, RAD21L1, RAI1, RANBP17, RAPGEF4, RASD1, RASSF5, RB1CC1, RBFOX1, RBM27, RBM8A, RBMS3, REEP3, RELN, RERE, RFX3, RGS7, RHEB, RHOXF1, RIMS1, RIMS3, RIT2, RLIM, RNF135, RNF38, RNPS1, ROBO1, ROBO2, RORA, RPL10, RPP25, RPS6KA2, RPS6KA3, SAE1, SATB2, SBF1, SCFD2, SCN1A, SCN2A, SCN4A, SCN5A, SCN7A, SCN8A, SCN9A, SCP2, SDC2, SDK1, SEMA5A, SERPINE1, SETBP1, SETD2, SETD5, SETDB1, SETDB2, SEZ6L2, SGSH, SGSM3, SH3KBP1, SHANK1, SHANK2, SHANK3, SHOX, SIK1, SIN3A, SLC12A5, SLC16A3, SLC16A7, SLC1A1, SLC1A2, SLC22A15, SLC22A9, SLC24A2, SLC25A12, SLC25A14, SLC25A24, SLC25A27, SLC25A39, SLC27A4, SLC29A4, SLC30A3, SLC30A5, SLC33A1, SLC35A3, SLC35B1, SLC38A10, SLC39A11, SLC45A1, SLC4A10, SLC6A1, SLC6A3, SLC6A4, SLC6A8, SLC7A3, SLC7A5, SLC7A7, SLC9A6, SLC9A9, SLCO1B3, SLIT3, SLITRK5, SMAD4, SMARCA2, SMARCA4, SMARCC2, SMC1A, SMC3, SMG6, SNAP25, SND1, SNRPN, SNTG2, SNX14, SNX19, SOD1, SOX5, SPARCL1, SPAST, SPP2, SRCAP, SRD5A2, SRGAP3, SRRM4, SRSF11, SSRP1, ST7, ST8SIA2, STAG1, STAT1, STK39, STX1A, STXBP1, STXBP5, STYK1, SUCLG2, SYAP1, SYN1, SYN2, SYN3, SYNE1, SYNGAP1, SYNJ1, SYT17, SYT3, TAF1, TAF1C, TAF1L, TAF6, TANC2, TBC1D23, TBC1D31, TBC1D5, TBC1D7, TBL1X, TBL1XR1, TBR1, TBX1, TCF20, TCF4, TCF7L2, TDO2, TECTA, TERB2, TERF2, TERT, TET2, TGM3, TH, THAP8, THBS1, THRA, TLK2, TM4SF19, TM4SF20, TMEM231, TMLHE, TNIP2, TNN, TNRC6B, TOMM20, TOP1, TOP3B, TPH2, TPO, TRAPPC6B, TRAPPC9, TRIM33, TRIO, TRIP12, TRPC6, TRPM1, TSC1, TSC2, TSHZ3, TSN, TSPAN17, TSPAN7, TSPOAP1, TTI2, TTN, TUBGCP5, TYR, UBA6, UBE2H, UBE3A, UBE3B, UBE3C, UBL7, UBN2, UBR5, UBR7, UCN3, UNC13A, UNC79, UNC80, UPB1, UPF2, UPF3B, USH2A, USP15, USP45, USP7, USP9Y, UTRN, VASH1, VIL1, VIP, VLDLR, VPS13B, VRK3, VSIG4, WAC, WDFY3, WDR26, WDR93, WNK3, WNT1, WNT2, WWOX, XIRP1, XPC, XPO1, YEATS2, YTHDC2, YWHAE, YY1, ZBTB16, ZBTB20, ZC3H4, ZMYND11, ZNF18, ZNF292, ZNF385B, ZNF407, ZNF462, ZNF517, ZNF548, ZNF559, ZNF626, ZNF713, ZNF774, ZNF8, ZNF804A, ZNF827, ZSWIM5, ZSWIM6, ZWILCH
